Paper: PMC8295336
Source: Rummagene, which extracts columns of genes from supplementary tables. Genes are given as human symbols even where the study used another organism, and not in the table's order.

Column: 41540_2021_190_MOESM3_ESM.xlsx-SupTab1-Unnamed_1; 41540_2021_Article_190.nxml--Target_gene; 41540_2021_190_MOESM7_ESM.xlsx-SupTab5-Unnamed_1; 41540_2021_190_MOESM8_ESM.xlsx-Oligos_for_sgRNA_cloning-Target_gene
Caption: a workflow to quantify the features of every single cell as shown in Fig. **1**  Supplementary Data 1
Genes (8): PSME2, PSME1, UBQLN1, PSMB5, PSMA2, UBQLN2, PSMB6, PSMA7
